Paper: PMC7374176 (part 2 of 2)
Gene lists read by software from the paper's tables and supplementary files (Rummagene). Names were converted to human gene symbols, whatever the organism studied; row order is not kept.

Column: mmc6.xlsx-NHBE-geneSymbol
Genes (112): ALKBH7, ANXA8L1, APC2, BCL2A1, BIRC3, BPGM, BST2, C1QTNF1, C8orf76, CASD1, CCDC138, CCDC85B, CCL20, CCNO, CEBPD, CFB, COL8A1, COXFA4L3, CSF2, CSGALNACT1, CXCL1, CXCL2, CXCL3, CXCL5, CXXC5, DND1, DRAM1, DTX2, EEF1E1, ELAVL2, ENTPD1, EPSTI1, EXTL2, GAPDHS, GBP5, GJD3, HBEGF, HEPHL1, HES4, HES5, HSPE1, ICAM1, IFI27, IFI35, IFI44L, IFI6, IFIH1, IFITM1, IL1B, IL32, IL36G, IL6, IL7R, INHBA, IRAK2, IRF9, JOSD2, KLF2, KRT6C, LGALS7B, LGALS9, LTB, MAL, MCF2, MIA2, MMP9, MOB1A, MX1, MX2, NFKBIA, NFKBIZ, NICOL1, NME3, NRCAM, OAS1, OAS2, OAS3, P2RY6, PARP9, PGLYRP4, PLAT, PRKACB, PRR7, PTPRZ1, RHOB, RPL39, SAA1, SAA2, SDF2L1, SENP8, SLC18A2, SOD2, SPINK7, STAT5A, SYT8, TAS1R3, TLR2, TMEM160, TNF, TNFAIP2, TNFAIP3, TNFSF14, TNIP1, TNNI1, TPGS1, TRIML2, VNN1, XAF1, ZC3H12A, ZNF483, ZNF579, ZNF718

Column: mmc8.xlsx-Additional_File_drugsallcorr_xl-search_term
Caption: and SARS-CoV-2 genes were first used for drug prediction. The results were summarized in **Additional File 5**  Additional File 5Prediction of the potential therapeutic drugs based on all of the human genes correlated with viral genes on the basis of RSCU values
Genes (1860): A2M, AADACL2, AADAT, AANAT, AARS2, AASS, ABAT, ABCA1, ABCB1, ABCB11, ABCB4, ABCC1, ABCC10, ABCC2, ABCC3, ABCC4, ABCC5, ABCC6, ABCC8, ABCC9, ABCG1, ABCG2, ABL1, ABL2, ABO, ACAA1, ACACA, ACACB, ACAD8, ACADM, ACADS, ACADSB, ACAN, ACAT1, ACAT2, ACBD4, ACE, ACE2, ACHE, ACKR3, ACLY, ACO1, ACO2, ACOT13, ACOX1, ACP1, ACP2, ACP3, ACP5, ACSL1, ACSL3, ACSL4, ACSS1, ACSS2, ACTA1, ACTB, ACTC1, ACTL6A, ACTR2, ACVR1, ACVR1B, ACVR1C, ACVR2A, ACVR2B, ACVRL1, ACY1, ACY3, ACYP2, ADA, ADAM10, ADAM12, ADAM17, ADAM28, ADAM33, ADAM9, ADAMTS1, ADAMTS4, ADAMTS5, ADARB2, ADCY1, ADCY2, ADCY5, ADCY6, ADCYAP1, ADCYAP1R1, ADGRB1, ADGRF1, ADGRG3, ADH1A, ADH1B, ADH1C, ADH4, ADH5, ADH7, ADI1, ADIPOQ, ADK, ADM, ADORA1, ADORA2A, ADORA2B, ADORA3, ADRA1A, ADRA1B, ADRA1D, ADRA2A, ADRA2B, ADRA2C, ADRB1, ADRB2, ADRB3, ADRM1, ADSS1, AFG3L2, AFP, AGER, AGT, AGTR1, AGTR2, AGXT, AGXT2, AHCY, AHR, AIFM1, AK1, AK2, AK8, AKR1A1, AKR1B1, AKR1B10, AKR1C1, AKR1C2, AKR1C3, AKR1C4, AKR1D1, AKT1, AKT1S1, AKT2, AKT3, ALAD, ALAS1, ALAS2, ALB, ALCAM, ALDH18A1, ALDH1A1, ALDH1A2, ALDH1A3, ALDH1B1, ALDH1L1, ALDH2, ALDH3A1, ALDH3A2, ALDH3B1, ALDH3B2, ALDH4A1, ALDH5A1, ALDH6A1, ALDH7A1, ALDH9A1, ALDOA, ALDOB, ALK, ALKBH2, ALKBH3, ALMS1, ALOX5, ALOX5AP, ALPG, ALPL, ALPP, AMBP, AMD1, AMH, AMHR2, AMN, AMPD1, AMT, AMY1A, AMY2A, AMY2B, ANG, ANGPT1, ANGPT2, ANKK1, ANO1, ANPEP, ANXA1, ANXA11, ANXA2, ANXA3, ANXA5, AOC1, AOC3, AOPEP, AOX1, APAF1, APC, APEX1, APH1A, APH1B, APLN, APLNR, APOA1, APOA2, APOA4, APOA5, APOB, APOC1, APOC3, APOD, APOE, APP, APRT, AQP1, AQP8, AQP9, AR, ARAF, AREG, ARF1, ARF4, ARF6, ARG1, ARG2, ARID1A, ARL1, ARL3, ARL5A, ARL5B, ARMS2, ARNT, ARSB, ART1, ART3, ARVCF, AS3MT, ASGR1, ASIC1, ASIC2, ASIC3, ASL, ASMT, ASNS, ASPA, ASPH, ASRGL1, ASS1, ASXL1, ATF2, ATF3, ATF4, ATIC, ATM, ATOX1, ATP1A1, ATP1A2, ATP1A3, ATP1A4, ATP1B1, ATP1B2, ATP1B3, ATP2A1, ATP2A2, ATP2A3, ATP2C1, ATP4A, ATP4B, ATP6V1A, ATP6V1B2, ATP7A, ATP7B, ATP8A1, ATR, ATRX, ATXN1L, AURKA, AURKB, AURKC, AVPR1A, AVPR1B, AVPR2, AXL, AZGP1, AZIN2, B2M, B3GAT1, B3GAT3, B4GALNT1, B4GALT1, B4GALT2, B4GALT3, B4GALT4, BAAT, BACE1, BACE2, BAD, BAG1, BAG6, BAIAP3, BAP1, BAX, BAZ2B, BBOX1, BCAR1, BCAT1, BCAT2, BCHE, BCKDK, BCL2, BCL2A1, BCL2L1, BCL2L10, BCL2L11, BCL2L2, BCL6, BCOR, BCR, BDH1, BDKRB1, BDKRB2, BDNF, BGLAP, BHLHE40, BHMT, BHMT2, BIRC2, BIRC3, BIRC5, BIRC7, BLK, BLM, BLVRA, BLVRB, BMP10, BMPR1A, BMX, BRAF, BRCA1, BRCA2, BRD1, BRD2, BRD3, BRD4, BRS3, BRSK1, BRSK2, BSG, BST1, BTK, BTRC, C1QA, C1QB, C1QBP, C1QC, C1R, C1S, C3, C3AR1, C4A, C4B, C5, C5AR1, C5AR2, C6, C7, C8G, CA1, CA10, CA11, CA12, CA13, CA14, CA2, CA3, CA4, CA5A, CA5B, CA6, CA7, CA8, CA9, CACNA1A, CACNA1B, CACNA1C, CACNA1D, CACNA1E, CACNA1F, CACNA1G, CACNA1H, CACNA1I, CACNA1S, CACNA2D1, CACNA2D2, CACNA2D3, CACNA2D4, CACNB1, CACNB2, CACNB3, CACNG1, CACNG2, CACNG3, CACNG4, CACNG5, CACNG6, CACNG7, CAD, CALCA, CALCB, CALCR, CALCRL, CALM1, CALR, CALY, CAMK1D, CAMK1G, CAMK2B, CAMK2D, CAMK2G, CAMK4, CAMLG, CAMP, CANT1, CANX, CAPN10, CAPNS1, CARD9, CARM1, CARS1, CARS2, CARTPT, CASK, CASP1, CASP10, CASP12, CASP14, CASP2, CASP3, CASP4, CASP5, CASP6, CASP7, CASP8, CASP9, CASR, CAST, CAT, CATSPER1, CATSPER2, CATSPER3, CATSPER4, CAV1, CBL, CBLB, CBLC, CBR1, CBS, CBX4, CCHCR1, CCK, CCKAR, CCKBR, CCL11, CCL17, CCL18, CCL2, CCL21, CCL22, CCL25, CCL3, CCL4, CCL5, CCL7, CCL8, CCN1, CCN2, CCN3, CCNA2, CCND1, CCND2, CCND3, CCNE1, CCR1, CCR2, CCR3, CCR4, CCR5, CCR6, CCR8, CCR9, CCT3, CD14, CD163, CD19, CD1A, CD2, CD200, CD22, CD247, CD248, CD274, CD276, CD28, CD33, CD34, CD36, CD37, CD38, CD3D, CD3E, CD3G, CD4, CD40, CD40LG, CD44, CD47, CD5, CD52, CD55, CD58, CD6, CD69, CD7, CD70, CD74, CD79B, CD80, CD83, CD86, CD8B, CD8B2, CD9, CDA, CDC25C, CDC42, CDC42BPB, CDC7, CDCA3, CDH1, CDH17, CDH5, CDIPT, CDK1, CDK10, CDK11B, CDK12, CDK13, CDK14, CDK15, CDK16, CDK17, CDK18, CDK19, CDK2, CDK20, CDK3, CDK4, CDK5, CDK5R1, CDK6, CDK7, CDK8, CDK9, CDKN1A, CDKN1B, CDKN1C, CDKN2A, CDKN2B, CDKN2D, CDKN3, CDO1, CDS1, CDX2, CEACAM1, CEACAM3, CEACAM5, CEL, CELA1, CELF4, CENPE, CERKL, CES1, CES2, CETP, CFB, CFD, CFL1, CFLAR, CFTR, CGA, CGB3, CGB5, CH25H, CHAT, CHD1, CHEK1, CHEK2, CHIT1, CHKA, CHRFAM7A, CHRM1, CHRM2, CHRM3, CHRM4, CHRM5, CHRNA1, CHRNA10, CHRNA2, CHRNA3, CHRNA4, CHRNA5, CHRNA6, CHRNA7, CHRNA9, CHRNB1, CHRNB2, CHRNB4, CHRND, CHRNE, CHRNG, CHST11, CHST3, CHUK, CIC, CIP2A, CISH, CKB, CKM, CKMT1A, CKMT2, CLC, CLCA1, CLCN1, CLCN2, CLCN3, CLCN6, CLCN7, CLCNKA, CLCNKB, CLDN18, CLEC3B, CLEC4C, CLIP2, CLK1, CLK3, CLOCK, CLU, CMA1, CMKLR1, CMPK1, CNGA1, CNGA2, CNGA3, CNR1, CNR2, CNTF, CNTFR, CNTN1, COIL, COL11A1, COL11A2, COL15A1, COL18A1, COL1A1, COL1A2, COL24A1, COL27A1, COL28A1, COL2A1, COL3A1, COL4A1, COL4A2, COL4A3, COL4A4, COL4A5, COL4A6, COL5A1, COL5A2, COL5A3, COL6A1, COL6A2, COL6A3, COL6A5, COL6A6, COLEC10, COMT, COMTD1, CORT, COX4I1, COX5A, COX5B, COX6A2, COX6B1, COX6C, COX7A1, COX7B, COX7C, COX8A, CP, CPA1, CPB1, CPB2, CPD, CPE, CPN1, CPQ, CPS1, CPT1A, CPT1B, CPT2, CR1, CR2, CRABP2, CRAT, CRBN, CREB1, CREBBP, CRH, CRHR1, CRHR2, CRMP1, CROT, CRP, CRTC1, CRTC2, CRY1, CRYM, CRYZ, CS, CSAD, CSF1, CSF1R, CSF2, CSF2RA, CSF2RB, CSF3, CSF3R, CSK, CSNK1A1, CSNK1D, CSNK1E, CSNK1G1, CSNK1G2, CSNK1G3, CSNK2A1, CSNK2A2, CSPG4, CSRNP3, CSRP2, CST3, CTAG1B, CTBP1, CTDSP1, CTH, CTLA4, CTNNB1, CTPS1, CTRB1, CTSA, CTSB, CTSC, CTSD, CTSE, CTSF, CTSG, CTSH, CTSK, CTSL, CTSO, CTSS, CTSV, CTSZ, CUBN, CUL4A, CX3CL1, CX3CR1, CXCL10, CXCL12, CXCL2, CXCL8, CXCR1, CXCR2, CXCR3, CXCR4, CXCR6, CYB5R1, CYB5R3, CYC1, CYCS, CYP11B1, CYP11B2, CYP17A1, CYP19A1, CYP1A1, CYP1A2, CYP1B1, CYP20A1, CYP21A2, CYP24A1, CYP26A1, CYP26B1, CYP26C1, CYP27A1, CYP27B1, CYP2A6, CYP2B6, CYP2C18, CYP2C19, CYP2C8, CYP2C9, CYP2D6, CYP2D7, CYP2E1, CYP2J2, CYP3A4, CYP3A43, CYP3A5, CYP3A7, CYP4A11, CYP4B1, CYP4F2, CYP51A1, CYP7B1, CYSLTR1, CYSLTR2, CYTH2, CYTH3, DALRD3, DAO, DAOA, DAPK1, DAPK3, DAPP1, DARS2, DBH, DBI, DBP, DCK, DCN, DCP1B, DCPS, DCT, DCXR, DDAH1, DDAH2, DDB1, DDC, DDIT3, DDIT4, DDR1, DDR2, DDRGK1, DDX43, DECR1, DEFA1, DEFA5, DEPTOR, DES, DFFB, DGAT1, DGAT2, DGKA, DGKD, DGKG, DHCR7, DHFR, DHFR2, DHODH, DHRS11, DHRS3, DHRS4, DHRS4L2, DIABLO, DIO1, DKK1, DLAT, DLD, DLG4, DLL4, DLX3, DMD, DMPK, DNMT1, DNMT3A, DNPEP, DNTT, DOCK10, DOT1L, DPEP1, DPH5, DPP4, DPP7, DPP8, DPP9, DPYD, DPYS, DPYSL2, DPYSL3, DR1, DRD1, DRD2, DRD3, DRD4, DRD5, DSCAM, DSG1, DSP, DSTN, DTNBP1, DTYMK, DUSP1, DUSP23, DUSP6, DUT, DYRK1A, DYRK1B, E2F1, E2F2, E2F3, EARS2, EBP, ECE1, ECE2, ECHS1, ECI1, ECI2, EDN1, EDN3, EDNRA, EDNRB, EED, EEF1A1, EEF2, EFL1, EGF, EGFL7, EGFR, EGLN1, EGLN2, EGLN3, EGR2, EHHADH, EHMT1, EHMT2, EIF2AK2, EIF2AK3, EIF2B1, EIF2S1, EIF2S3, EIF4E, EIF4E2, EIF4EBP1, ELANE, ELAVL1, ELK1, ELN, ELOVL4, ELSPBP1, EML4, EMP1, ENG, ENO2, ENO3, ENOSF1, ENOX2, ENPEP, ENPP1, ENTPD1, ENTPD2, EP300, EPB41, EPCAM, EPHA1, EPHA10, EPHA2, EPHA3, EPHA4, EPHA5, EPHA6, EPHA7, EPHA8, EPHB1, EPHB2, EPHB3, EPHB4, EPHB6, EPHX1, EPHX2, EPM2AIP1, EPN1, EPO, EPOR, EPX, ERAP1, ERAP2, ERBB2, ERBB3, ERBB4, ERCC1, ERCC2, ERCC5, ERCC6, EREG, ERG, ERO1B, ESD, ESR1, ESR2, ESRRA, ESRRB, ESRRG, ETNK2, ETS2, ETV1, ETV4, ETV5, ETV6, EXTL2, EZH2, EZR, F10, F11, F12, F13A1, F2, F2RL1, F2RL2, F2RL3, F3, F5, F7, F8, F9, FAAH, FABP1, FABP6, FADD, FADS1, FADS2, FAH, FANCA, FANCC, FARS2, FARSA, FARSB, FAS, FASN, FASTKD3, FBP1, FBXW7, FCER1A, FCER1G, FCER2, FCGR1A, FCGR2A, FCGR2B, FCGR2C, FCGR3A, FCGR3B, FDFT1, FDPS, FDX1, FDXR, FECH, FEN1, FES, FFAR1, FFAR2, FFAR4, FGA, FGB, FGF1, FGF2, FGF23, FGF3, FGF4, FGFR1, FGFR2, FGFR3, FGFR4, FGG, FGR, FH, FHIT, FIP1L1, FKBP15, FKBP1A, FKBP4, FKBP5, FLCN, FLOT1, FLT1, FLT3, FLT4, FN1, FNTA, FNTB, FOLH1, FOLR1, FOLR2, FOLR3, FOS, FOSL1, FOXE1, FOXJ1, FOXO1, FOXP3, FPGS, FPR1, FPR2, FPR3, FRK, FSHR, FST, FTCD, FTH1, FTL, FUBP1, FURIN, FUS, FXN, FXYD2, FYN, FZD1, FZD2, FZD5, FZD6, FZD7, FZD8, G6PD, GAA, GABBR1, GABBR2, GABPA, GABRA1, GABRA2, GABRA3, GABRA4, GABRA5, GABRA6, GABRB1, GABRB2, GABRB3, GABRD, GABRE, GABRG1, GABRG2, GABRG3, GABRP, GABRQ, GABRR1, GABRR2, GABRR3, GAD1, GAD2, GADD45A, GADL1, GAK, GAL, GALC, GALE, GALK1, GALK2, GALNT14, GALP, GALR1, GALR3, GAMT, GANAB, GANC, GAPDH, GAPDHS, GART, GAS6, GATA1, GATA2, GATB, GATM, GBA1, GC, GCAT, GCDH, GCG, GCGR, GCH1, GCK, GCLC, GCLM, GCSH, GDA, GDF15, GDF2, GDNF, GET3, GFAP, GFER, GFRA2, GGACT, GGCX, GGH, GGPS1, GGT1, GHR, GHRH, GHRHR, GHRL, GHSR, GIPR, GJA1, GJA4, GJA5, GJA8, GJB2, GJB3, GJB4, GJB5, GJB6, GJC2, GJD2, GJD3, GJD4, GJE1, GLA, GLDC, GLDN, GLI1, GLO1, GLP1R, GLP2R, GLRA1, GLRA2, GLRA3, GLRB, GLRX, GLRX2, GLS, GLS2, GLT6D1, GLTP, GLUD1, GLUD2, GLUL, GLYAT, GLYATL1, GLYATL2, GM2A, GMDS, GMPR, GMPS, GNA11, GNAI1, GNAQ, GNAS, GNAT1, GNB3, GNG2, GNG7, GNLY, GNMT, GNPDA1, GNRH1, GNRHR, GOT1, GOT2, GP1BA, GP2, GPA33, GPBAR1, GPD1, GPD2, GPER1, GPHN, GPI, GPNMB, GPR119, GPR139, GPR143, GPR17, GPR18, GPR183, GPR3, GPR35, GPR39, GPR55, GPR68, GPR83, GPR84, GPR87, GPRC5A, GPRC6A, GPT, GPT2, GPX1, GPX2, GPX3, GPX4, GPX5, GPX6, GPX7, GPX8, GRB2, GRIA1, GRIA2, GRIA3, GRIA4, GRID1, GRID2, GRIK1, GRIK2, GRIK3, GRIK4, GRIK5, GRIN1, GRIN2A, GRIN2B, GRIN2C, GRIN2D, GRIN3A, GRIN3B, GRK1, GRK2, GRK3, GRK4, GRK5, GRK6, GRK7, GRM1, GRM2, GRM3, GRM4, GRM5, GRM6, GRM7, GRM8, GRP, GRPR, GSK3A, GSK3B, GSN, GSPT1, GSR, GSS, GSTA1, GSTA2, GSTA3, GSTA4, GSTA5, GSTK1, GSTM1, GSTM2, GSTM3, GSTM4, GSTM5, GSTO1, GSTO2, GSTP1, GSTT2, GUCA1A, GUCA2A, GUCA2B, GUCY1A1, GUCY1A2, GUCY1B1, GUCY2C, GUCY2F, GUK1, GYG1, GYPA, GZMA, GZMB, H2AX, H6PD, HABP2, HABP4, HADH, HADHA, HAGH, HAL, HAO1, HAPLN1, HAPLN3, HAPLN4, HAS3, HASPIN, HBA1, HBA2, HBB, HCAR1, HCAR2, HCAR3, HCK, HCN1, HCN2, HCN3, HCN4, HCRT, HCRTR1, HCRTR2, HDAC1, HDAC10, HDAC11, HDAC2, HDAC3, HDAC4, HDAC5, HDAC6, HDAC7, HDAC8, HDAC9, HDC, HEBP1, HERC2, HES1, HEXB, HFE, HGF, HGS, HIBADH, HIBCH, HIF1A, HIF1AN, HINT1, HIPK1, HIPK2, HIPK3, HK1, HLA-A, HLA-B, HLA-DQA1, HLA-DQB1, HLA-DRA, HLA-DRB1, HLCS, HMGB1, HMGCL, HMGCR, HMGCS1, HMMR, HMOX1, HMOX2, HNF1A, HNF4A, HNF4G, HNMT, HOXA9, HOXB1, HOXD1, HP, HPD, HPGD, HPGDS, HPN, HPRT1, HPSE, HRAS, HRH1, HRH2, HRH3, HRH4, HS3ST1, HS3ST3A1, HSD11B1, HSD11B2, HSD17B1, HSD17B10, HSD17B11, HSD17B2, HSD17B3, HSD17B4, HSD17B6, HSD17B7, HSD17B8, HSD3B1, HSD3B2, HSF1, HSP90AA1, HSP90AB1, HSP90B1, HSPA1A, HSPA1L, HSPA4, HSPA5, HSPA8, HSPA9, HSPB1, HSPB2, HSPD1, HSPG2, HTR1A, HTR1B, HTR1D, HTR1E, HTR1F, HTR2A, HTR2B, HTR2C, HTR3A, HTR3B, HTR3C, HTR3D, HTR3E, HTR4, HTR5A, HTR6, HTR7, HTRA1, HTT, HUS1, HVCN1, HYAL2, IARS1, IARS2, IBSP, ICAM1, ICAM3, IDE, IDH1, IDH2, IDH3A, IDH3B, IDH3G, IDI1, IDO1, IDS, IFI27, IFIT1, IFNA1, IFNAR1, IFNAR2, IFNB1, IFNG, IFNGR1, IFNGR2, IFNL3, IFNLR1, IGF1, IGF1R, IGF2, IGF2R, IGFBP1, IGFBP3, IGFBP4, IGFBP7, IGSF10, IKBKB, IKBKE, IKBKG, IKZF1, IL10, IL10RB, IL11, IL11RA, IL12A, IL12B, IL12RB2, IL13, IL13RA1, IL13RA2, IL15, IL17A, IL17B, IL17C, IL17F, IL17RA, IL17RB, IL18, IL1A, IL1B, IL1R1, IL1R2, IL1RN, IL2, IL21R, IL22, IL23A, IL25, IL2RA, IL2RG, IL3, IL31RA, IL3RA, IL4, IL4I1, IL4R, IL5, IL5RA, IL6, IL6R, IL6ST, IL7, IL7R, IL9, ILF3, IMPA1, IMPDH1, IMPDH2, IMPG2, INCENP, INHBA, INHBE, INPP1, INPP5B, INS, INSR, INSRR, IPO11, IPO13, IPO4, IPO7, IPO8, IPO9, IRAK1, IRF2, IRGC, IRS1, IRS2, ISG15, ISG20, ISYNA1, ITGA2, ITGA2B, ITGA4, ITGA5, ITGAL, ITGAM, ITGAV, ITGAX, ITGB1, ITGB2, ITGB4, ITGB5, ITGB6, ITGB7, ITK, ITPA, ITPKA, ITPKB, ITPR1, ITPR2, ITPR3, IVD, IVL, JAK1, JAK2, JAK3, JMJD6, JUN, JUNB, JUND, KARS1, KAT2A, KAT2B, KAT5, KAT8, KCNA1, KCNA10, KCNA2, KCNA3, KCNA4, KCNA5, KCNA7, KCNB1, KCNB2, KCNC1, KCNC2, KCNC3, KCNC4, KCND1, KCND2, KCND3, KCNE1, KCNF1, KCNG1, KCNG2, KCNG3, KCNH1, KCNH2, KCNH3, KCNH4, KCNH5, KCNH6, KCNH7, KCNH8, KCNIP1, KCNJ1, KCNJ10, KCNJ11, KCNJ12, KCNJ13, KCNJ14, KCNJ2, KCNJ3, KCNJ4, KCNJ5, KCNJ6, KCNJ8, KCNK10, KCNK13, KCNK18, KCNK2, KCNK3, KCNK4, KCNK9, KCNMA1, KCNMB1, KCNMB3, KCNMB4, KCNN1, KCNN2, KCNN3, KCNN4, KCNQ1, KCNQ2, KCNQ3, KCNQ4, KCNQ5, KCNS1, KCNS2, KCNS3, KCNT1, KCNT2, KCNU1, KCNV1, KCNV2, KDM1A, KDM2A, KDM3A, KDM4C, KDM5A, KDM5B, KDM5C, KDM5D, KDM6B, KDM7A, KDR, KEAP1, KIF11, KIF1A, KIF2C, KIR2DL1, KIR2DL3, KISS1R, KIT, KLC1, KLC3, KLK1, KLK3, KLK4, KLK6, KLKB1, KMT2A, KMT2D, KNG1, KRAS, KRT12, KRT18, KRT19, KRT20, KRT7, KRT8, KRTAP5-3, KYAT1, KYAT3, KYNU, L3HYPDH, LALBA, LAMA1, LAMA2, LAMA3, LAMA4, LAMA5, LAMB1, LAMB2, LAMB3, LAMB4, LAMC2, LAMC3, LAMP1, LAP3, LARS1, LARS2, LAYN, LCAT, LCK, LCMT1, LCMT2, LCN2, LCN9, LCT, LCTL, LDHA, LDHAL6A, LDHAL6B, LDHB, LDHC, LDLR, LEP, LEPR, LGALS1, LGALS2, LGALS7, LGR4, LGR5, LGSN, LHCGR, LIAS, LIF, LIG1, LIMK1, LINGO1, LIPA, LIPC, LIPE, LIPF, LIPG, LIPT1, LMO2, LNPEP, LOXL2, LPA, LPAR1, LPAR2, LPAR3, LPAR4, LPAR5, LPL, LPO, LRAT, LRMDA, LRP1, LRP1B, LRP2, LRRK2, LSM6, LSS, LST1, LTA, LTA4H, LTB, LTB4R, LTB4R2, LTC4S, LUM, LVRN, LY96, LYN, LYZ, M6PR, MADCAM1, MADD, MAEA, MAG, MAGEA1, MAGEA3, MAN1B1, MAN2A1, MAOA, MAOB, MAP1A, POLR1G

Column: mmc8.xlsx-Additional_File_drugsallcorr_xl-match_term; mmc8.xlsx-Additional_File_drugsallcorr_xl-gene
Genes (1871): A2M, AADACL2, AADAT, AANAT, AARS2, AASS, ABAT, ABCA1, ABCB1, ABCB11, ABCB4, ABCC1, ABCC10, ABCC2, ABCC3, ABCC4, ABCC5, ABCC6, ABCC8, ABCC9, ABCG1, ABCG2, ABL1, ABL2, ABO, ACAA1, ACACA, ACACB, ACAD8, ACADM, ACADS, ACADSB, ACAN, ACAT1, ACAT2, ACBD4, ACE, ACE2, ACHE, ACKR3, ACLY, ACO1, ACO2, ACOT13, ACOX1, ACP1, ACP2, ACP3, ACP5, ACSL1, ACSL3, ACSL4, ACSS1, ACSS2, ACTA1, ACTB, ACTC1, ACTL6A, ACTR2, ACVR1, ACVR1B, ACVR1C, ACVR2A, ACVR2B, ACVRL1, ACY1, ACY3, ACYP2, ADA, ADAM10, ADAM12, ADAM17, ADAM28, ADAM33, ADAM9, ADAMTS1, ADAMTS4, ADAMTS5, ADARB2, ADCY1, ADCY2, ADCY5, ADCY6, ADCYAP1, ADCYAP1R1, ADGRB1, ADGRF1, ADGRG3, ADH1A, ADH1B, ADH1C, ADH4, ADH5, ADH7, ADI1, ADIPOQ, ADK, ADM, ADORA1, ADORA2A, ADORA2B, ADORA3, ADRA1A, ADRA1B, ADRA1D, ADRA2A, ADRA2B, ADRA2C, ADRB1, ADRB2, ADRB3, ADRM1, ADSS1, AFG3L2, AFP, AGER, AGT, AGTR1, AGTR2, AGXT, AGXT2, AHCY, AHR, AIFM1, AK1, AK2, AK8, AKR1A1, AKR1B1, AKR1B10, AKR1C1, AKR1C2, AKR1C3, AKR1C4, AKR1D1, AKT1, AKT1S1, AKT2, AKT3, ALAD, ALAS1, ALAS2, ALB, ALCAM, ALDH18A1, ALDH1A1, ALDH1A2, ALDH1A3, ALDH1B1, ALDH1L1, ALDH2, ALDH3A1, ALDH3A2, ALDH3B1, ALDH3B2, ALDH4A1, ALDH5A1, ALDH6A1, ALDH7A1, ALDH9A1, ALDOA, ALDOB, ALK, ALKBH2, ALKBH3, ALMS1, ALOX5, ALOX5AP, ALPG, ALPL, ALPP, AMBP, AMD1, AMH, AMHR2, AMN, AMPD1, AMT, AMY1A, AMY2A, AMY2B, ANG, ANGPT1, ANGPT2, ANKK1, ANO1, ANPEP, ANXA1, ANXA11, ANXA2, ANXA3, ANXA5, AOC1, AOC3, AOX1, APAF1, APC, APEX1, APH1A, APH1B, APLN, APLNR, APOA1, APOA2, APOA4, APOA5, APOB, APOC1, APOC3, APOD, APOE, APP, APRT, AQP1, AQP8, AQP9, AR, ARAF, AREG, ARF1, ARF4, ARF6, ARG1, ARG2, ARID1A, ARL1, ARL3, ARL5A, ARL5B, ARMS2, ARNT, ARSB, ART1, ART3, ARVCF, AS3MT, ASGR1, ASIC1, ASIC2, ASIC3, ASL, ASMT, ASNS, ASPA, ASPH, ASRGL1, ASS1, ASXL1, ATF2, ATF3, ATF4, ATIC, ATM, ATOX1, ATP1A1, ATP1A2, ATP1A3, ATP1A4, ATP1B1, ATP1B2, ATP1B3, ATP2A1, ATP2A2, ATP2A3, ATP2C1, ATP4A, ATP4B, ATP6V1A, ATP6V1B2, ATP7A, ATP7B, ATP8A1, ATR, ATRX, ATXN1L, AURKA, AURKB, AURKC, AVPR1A, AVPR1B, AVPR2, AXL, AZGP1, AZIN2, B2M, B3GAT1, B3GAT3, B4GALNT1, B4GALT1, B4GALT2, B4GALT3, B4GALT4, BAAT, BACE1, BACE2, BAD, BAG1, BAG6, BAIAP3, BAP1, BAX, BAZ2B, BBOX1, BCAR1, BCAT1, BCAT2, BCHE, BCKDK, BCL2, BCL2A1, BCL2L1, BCL2L10, BCL2L11, BCL2L2, BCL6, BCOR, BCR, BDH1, BDKRB1, BDKRB2, BDNF, BGLAP, BHLHE40, BHMT, BHMT2, BIRC2, BIRC3, BIRC5, BIRC7, BLK, BLM, BLVRA, BLVRB, BMP10, BMPR1A, BMX, BRAF, BRCA1, BRCA2, BRD1, BRD2, BRD3, BRD4, BRS3, BRSK1, BRSK2, BSG, BST1, BTK, BTRC, C1QA, C1QB, C1QBP, C1QC, C1R, C1S, C3, C3AR1, C4A, C4B, C5, C5AR1, C5AR2, C6, C7, C8G, CA1, CA10, CA11, CA12, CA13, CA14, CA2, CA3, CA4, CA5A, CA5B, CA6, CA7, CA8, CA9, CACNA1A, CACNA1B, CACNA1C, CACNA1D, CACNA1E, CACNA1F, CACNA1G, CACNA1H, CACNA1I, CACNA1S, CACNA2D1, CACNA2D2, CACNA2D3, CACNA2D4, CACNB1, CACNB2, CACNB3, CACNB4, CACNG1, CACNG2, CACNG3, CACNG4, CACNG5, CACNG6, CACNG7, CAD, CALCA, CALCB, CALCR, CALCRL, CALM1, CALR, CALY, CAMK1D, CAMK1G, CAMK2B, CAMK2D, CAMK2G, CAMK4, CAMLG, CAMP, CANT1, CANX, CAPN10, CAPNS1, CARD9, CARM1, CARS1, CARS2, CARTPT, CASK, CASP1, CASP10, CASP12, CASP14, CASP2, CASP3, CASP4, CASP5, CASP6, CASP7, CASP8, CASP9, CASR, CAST, CAT, CATSPER1, CATSPER2, CATSPER3, CATSPER4, CAV1, CBL, CBLB, CBLC, CBR1, CBS, CBX4, CCHCR1, CCK, CCKAR, CCKBR, CCL11, CCL17, CCL18, CCL2, CCL21, CCL22, CCL25, CCL3, CCL4, CCL5, CCL7, CCL8, CCN1, CCN2, CCNA2, CCND1, CCND2, CCND3, CCNE1, CCR1, CCR2, CCR3, CCR4, CCR5, CCR6, CCR8, CCR9, CCT3, CD14, CD163, CD19, CD1A, CD2, CD200, CD22, CD247, CD248, CD274, CD276, CD28, CD33, CD34, CD36, CD37, CD38, CD3D, CD3E, CD3G, CD4, CD40, CD40LG, CD44, CD47, CD5, CD52, CD55, CD58, CD6, CD69, CD7, CD70, CD74, CD79B, CD80, CD83, CD86, CD8B, CD8B2, CD9, CDA, CDC25C, CDC42, CDC42BPB, CDC7, CDCA3, CDH1, CDH17, CDH5, CDIPT, CDK1, CDK10, CDK11B, CDK12, CDK13, CDK14, CDK15, CDK16, CDK17, CDK18, CDK19, CDK2, CDK20, CDK3, CDK4, CDK5, CDK5R1, CDK6, CDK7, CDK8, CDK9, CDKN1A, CDKN1B, CDKN1C, CDKN2A, CDKN2B, CDKN2D, CDKN3, CDO1, CDS1, CDX2, CEACAM1, CEACAM3, CEACAM5, CEL, CELA1, CELF4, CENPE, CERKL, CES1, CES2, CETP, CFB, CFD, CFL1, CFLAR, CFTR, CGA, CGB3, CGB5, CH25H, CHAT, CHD1, CHEK1, CHEK2, CHIT1, CHKA, CHRFAM7A, CHRM1, CHRM2, CHRM3, CHRM4, CHRM5, CHRNA1, CHRNA10, CHRNA2, CHRNA3, CHRNA4, CHRNA5, CHRNA6, CHRNA7, CHRNA9, CHRNB1, CHRNB2, CHRNB4, CHRND, CHRNE, CHRNG, CHST11, CHST3, CHUK, CIC, CIP2A, CISH, CKB, CKM, CKMT1A, CKMT2, CLC, CLCA1, CLCN1, CLCN2, CLCN3, CLCN6, CLCN7, CLCNKA, CLCNKB, CLDN18, CLEC3B, CLEC4C, CLIP2, CLK1, CLK3, CLOCK, CLU, CMA1, CMKLR1, CMPK1, CNGA1, CNGA2, CNGA3, CNR1, CNR2, CNTF, CNTFR, CNTN1, COIL, COL11A1, COL11A2, COL15A1, COL18A1, COL1A1, COL1A2, COL24A1, COL27A1, COL28A1, COL2A1, COL3A1, COL4A1, COL4A2, COL4A3, COL4A4, COL4A5, COL4A6, COL5A1, COL5A2, COL5A3, COL6A1, COL6A2, COL6A3, COL6A5, COL6A6, COLEC10, COMT, COMTD1, CORT, COX4I1, COX5A, COX5B, COX6A2, COX6B1, COX6C, COX7A1, COX7B, COX7C, COX8A, CP, CPA1, CPB1, CPB2, CPD, CPE, CPN1, CPQ, CPS1, CPT1A, CPT1B, CPT2, CR1, CR2, CRABP2, CRAT, CRBN, CREB1, CREBBP, CRH, CRHR1, CRHR2, CRMP1, CROT, CRP, CRTC1, CRTC2, CRY1, CRYM, CRYZ, CS, CSAD, CSF1, CSF1R, CSF2, CSF2RA, CSF2RB, CSF3, CSF3R, CSK, CSNK1A1, CSNK1D, CSNK1E, CSNK1G1, CSNK1G2, CSNK1G3, CSNK2A1, CSNK2A2, CSPG4, CSRNP3, CSRP2, CST3, CTAG1B, CTBP1, CTDSP1, CTH, CTLA4, CTNNB1, CTPS1, CTRB1, CTSA, CTSB, CTSC, CTSD, CTSE, CTSF, CTSG, CTSH, CTSK, CTSL, CTSO, CTSS, CTSV, CTSZ, CUBN, CUL4A, CX3CL1, CX3CR1, CXCL10, CXCL12, CXCL2, CXCL8, CXCR1, CXCR2, CXCR3, CXCR4, CXCR6, CYB5R1, CYB5R3, CYC1, CYCS, CYP11B1, CYP11B2, CYP17A1, CYP19A1, CYP1A1, CYP1A2, CYP1B1, CYP20A1, CYP21A2, CYP24A1, CYP26A1, CYP26B1, CYP26C1, CYP27A1, CYP27B1, CYP2A6, CYP2B6, CYP2C18, CYP2C19, CYP2C8, CYP2C9, CYP2D6, CYP2D7, CYP2E1, CYP2J2, CYP3A4, CYP3A43, CYP3A5, CYP3A7, CYP4A11, CYP4B1, CYP4F2, CYP51A1, CYP7B1, CYSLTR1, CYSLTR2, CYTH2, CYTH3, DALRD3, DAO, DAOA, DAPK1, DAPK3, DAPP1, DARS2, DBH, DBI, DBP, DCK, DCN, DCP1B, DCPS, DCT, DCXR, DDAH1, DDAH2, DDB1, DDC, DDIT3, DDIT4, DDR1, DDR2, DDRGK1, DDX43, DECR1, DEFA1, DEFA5, DEPTOR, DES, DFFB, DGAT1, DGAT2, DGKA, DGKD, DGKG, DHCR7, DHFR, DHFR2, DHODH, DHRS11, DHRS3, DHRS4, DHRS4L2, DIABLO, DIO1, DKK1, DLAT, DLD, DLG4, DLL4, DLX3, DMD, DMPK, DNMT1, DNMT3A, DNPEP, DNTT, DOCK10, DOT1L, DPEP1, DPH5, DPP4, DPP7, DPP8, DPP9, DPYD, DPYS, DPYSL2, DPYSL3, DR1, DRD1, DRD2, DRD3, DRD4, DRD5, DSCAM, DSG1, DSP, DSTN, DTNBP1, DTYMK, DUSP1, DUSP23, DUSP6, DUT, DYRK1A, DYRK1B, E2F1, E2F2, E2F3, EARS2, EBP, ECE1, ECE2, ECHS1, ECI1, ECI2, EDN1, EDN3, EDNRA, EDNRB, EED, EEF1A1, EEF2, EFL1, EGF, EGFL7, EGFR, EGLN1, EGLN2, EGLN3, EGR2, EHHADH, EHMT1, EHMT2, EIF2AK2, EIF2AK3, EIF2B1, EIF2S1, EIF2S3, EIF4E, EIF4E2, EIF4EBP1, ELANE, ELAVL1, ELK1, ELN, ELOVL4, ELSPBP1, EML4, EMP1, ENG, ENO2, ENO3, ENOSF1, ENOX2, ENPEP, ENPP1, ENTPD1, ENTPD2, EP300, EPB41, EPCAM, EPHA1, EPHA10, EPHA2, EPHA3, EPHA4, EPHA5, EPHA6, EPHA7, EPHA8, EPHB1, EPHB2, EPHB3, EPHB4, EPHB6, EPHX1, EPHX2, EPM2AIP1, EPN1, EPO, EPOR, EPX, ERAP1, ERAP2, ERBB2, ERBB3, ERBB4, ERCC1, ERCC2, ERCC5, ERCC6, EREG, ERG, ERO1B, ESD, ESR1, ESR2, ESRRA, ESRRB, ESRRG, ETNK2, ETS2, ETV1, ETV4, ETV5, ETV6, EXTL2, EZH2, EZR, F10, F11, F12, F13A1, F2, F2RL1, F2RL2, F2RL3, F3, F5, F7, F8, F9, FAAH, FABP1, FABP6, FADD, FADS1, FADS2, FAH, FANCA, FANCC, FARS2, FARSA, FARSB, FAS, FASN, FASTKD3, FBP1, FBXW7, FCER1A, FCER1G, FCER2, FCGR1A, FCGR2A, FCGR2B, FCGR2C, FCGR3A, FCGR3B, FDFT1, FDPS, FDX1, FDXR, FECH, FEN1, FES, FFAR1, FFAR2, FFAR4, FGA, FGB, FGF1, FGF2, FGF23, FGF3, FGF4, FGFR1, FGFR2, FGFR3, FGFR4, FGG, FGR, FH, FHIT, FIP1L1, FKBP15, FKBP1A, FKBP4, FKBP5, FLCN, FLOT1, FLT1, FLT3, FLT4, FN1, FNTA, FNTB, FOLH1, FOLR1, FOLR2, FOLR3, FOS, FOSL1, FOXE1, FOXJ1, FOXO1, FOXP3, FPGS, FPR1, FPR2, FPR3, FRK, FSHR, FST, FTCD, FTH1, FTL, FUBP1, FURIN, FUS, FXN, FXYD2, FYN, FZD1, FZD2, FZD5, FZD6, FZD7, FZD8, G6PD, GAA, GABBR1, GABBR2, GABPA, GABRA1, GABRA2, GABRA3, GABRA4, GABRA5, GABRA6, GABRB1, GABRB2, GABRB3, GABRD, GABRE, GABRG1, GABRG2, GABRG3, GABRP, GABRQ, GABRR1, GABRR2, GABRR3, GAD1, GAD2, GADD45A, GADL1, GAK, GAL, GALC, GALE, GALK1, GALK2, GALNT14, GALP, GALR1, GALR3, GAMT, GANAB, GANC, GAPDH, GAPDHS, GART, GAS6, GATA1, GATA2, GATB, GATM, GBA1, GC, GCAT, GCDH, GCG, GCGR, GCH1, GCK, GCLC, GCLM, GCSH, GDA, GDF15, GDF2, GDNF, GET3, GFAP, GFER, GFRA2, GGACT, GGCX, GGH, GGPS1, GGT1, GHR, GHRH, GHRHR, GHRL, GHSR, GIPR, GJA1, GJA4, GJA5, GJA8, GJB2, GJB3, GJB4, GJB5, GJB6, GJC2, GJD2, GJD3, GJD4, GJE1, GLA, GLDC, GLDN, GLI1, GLO1, GLP1R, GLP2R, GLRA1, GLRA2, GLRA3, GLRB, GLRX, GLRX2, GLS, GLS2, GLT6D1, GLTP, GLUD1, GLUD2, GLUL, GLYAT, GLYATL1, GLYATL2, GM2A, GMDS, GMPR, GMPS, GNA11, GNAI1, GNAQ, GNAS, GNAT1, GNB3, GNG2, GNG7, GNLY, GNMT, GNPDA1, GNRH1, GNRHR, GOT1, GOT2, GP1BA, GP2, GPA33, GPBAR1, GPD1, GPD2, GPER1, GPHN, GPI, GPNMB, GPR119, GPR139, GPR143, GPR17, GPR18, GPR183, GPR3, GPR35, GPR39, GPR55, GPR68, GPR83, GPR84, GPR87, GPRC5A, GPRC6A, GPT, GPT2, GPX1, GPX2, GPX3, GPX4, GPX5, GPX6, GPX7, GPX8, GRB2, GRIA1, GRIA2, GRIA3, GRIA4, GRID1, GRID2, GRIK1, GRIK2, GRIK3, GRIK4, GRIK5, GRIN1, GRIN2A, GRIN2B, GRIN2C, GRIN2D, GRIN3A, GRIN3B, GRK1, GRK2, GRK3, GRK4, GRK5, GRK6, GRK7, GRM1, GRM2, GRM3, GRM4, GRM5, GRM6, GRM7, GRM8, GRP, GRPR, GSK3A, GSK3B, GSN, GSPT1, GSR, GSS, GSTA1, GSTA2, GSTA3, GSTA4, GSTA5, GSTK1, GSTM1, GSTM2, GSTM3, GSTM4, GSTM5, GSTO1, GSTO2, GSTP1, GSTT2, GUCA1A, GUCA2A, GUCA2B, GUCY1A1, GUCY1A2, GUCY1B1, GUCY2C, GUCY2F, GUK1, GYG1, GYPA, GZMA, GZMB, H2AX, H6PD, HABP2, HABP4, HADH, HADHA, HAGH, HAL, HAO1, HAPLN1, HAPLN3, HAPLN4, HAS3, HASPIN, HBA1, HBA2, HBB, HCAR1, HCAR2, HCAR3, HCK, HCN1, HCN2, HCN3, HCN4, HCRT, HCRTR1, HCRTR2, HDAC1, HDAC10, HDAC11, HDAC2, HDAC3, HDAC4, HDAC5, HDAC6, HDAC7, HDAC8, HDAC9, HDC, HEBP1, HERC2, HES1, HEXB, HFE, HGF, HGS, HIBADH, HIBCH, HIF1A, HIF1AN, HINT1, HIPK1, HIPK2, HIPK3, HK1, HLA-A, HLA-B, HLA-DQA1, HLA-DQB1, HLA-DRA, HLA-DRB1, HLCS, HMGB1, HMGCL, HMGCR, HMGCS1, HMMR, HMOX1, HMOX2, HNF1A, HNF4A, HNF4G, HNMT, HOXA9, HOXB1, HOXD1, HP, HPD, HPGD, HPGDS, HPN, HPRT1, HPSE, HRAS, HRH1, HRH2, HRH3, HRH4, HS3ST1, HS3ST3A1, HSD11B1, HSD11B2, HSD17B1, HSD17B10, HSD17B11, HSD17B2, HSD17B3, HSD17B4, HSD17B6, HSD17B7, HSD17B8, HSD3B1, HSD3B2, HSF1, HSP90AA1, HSP90AB1, HSP90B1, HSPA1A, HSPA1L, HSPA4, HSPA5, HSPA8, HSPA9, HSPB1, HSPB2, HSPD1, HSPG2, HTR1A, HTR1B, HTR1D, HTR1E, HTR1F, HTR2A, HTR2B, HTR2C, HTR3A, HTR3B, HTR3C, HTR3D, HTR3E, HTR4, HTR5A, HTR6, HTR7, HTRA1, HTT, HUS1, HVCN1, HYAL2, IARS1, IARS2, IBSP, ICAM1, ICAM3, IDE, IDH1, IDH2, IDH3A, IDH3B, IDH3G, IDI1, IDO1, IDS, IFI27, IFIT1, IFNA1, IFNAR1, IFNAR2, IFNB1, IFNG, IFNGR1, IFNGR2, IFNL3, IFNLR1, IGF1, IGF1R, IGF2, IGF2R, IGFBP1, IGFBP3, IGFBP4, IGFBP7, IGSF10, IKBKB, IKBKE, IKBKG, IKZF1, IL10, IL10RB, IL11, IL11RA, IL12A, IL12B, IL12RB2, IL13, IL13RA1, IL13RA2, IL15, IL17A, IL17B, IL17C, IL17F, IL17RA, IL17RB, IL18, IL1A, IL1B, IL1R1, IL1R2, IL1RN, IL2, IL21R, IL22, IL23A, IL25, IL2RA, IL2RG, IL3, IL31RA, IL3RA, IL4, IL4I1, IL4R, IL5, IL5RA, IL6, IL6R, IL6ST, IL7, IL7R, IL9, ILF3, IMPA1, IMPDH1, IMPDH2, IMPG2, INCENP, INHBA, INHBE, INPP1, INPP5B, INS, INSR, INSRR, IPO11, IPO13, IPO4, IPO7, IPO8, IPO9, IRAK1, IRF2, IRGC, IRS1, IRS2, ISG15, ISG20, ISYNA1, ITGA2, ITGA2B, ITGA4, ITGA5, ITGAL, ITGAM, ITGAV, ITGAX, ITGB1, ITGB2, ITGB3, ITGB4, ITGB5, ITGB6, ITGB7, ITK, ITPA, ITPKA, ITPKB, ITPR1, ITPR2, ITPR3, IVD, IVL, JAK1, JAK2, JAK3, JMJD6, JUN, JUNB, JUND, KARS1, KAT2A, KAT2B, KAT5, KAT8, KCNA1, KCNA10, KCNA2, KCNA3, KCNA4, KCNA5, KCNA6, KCNA7, KCNB1, KCNB2, KCNC1, KCNC2, KCNC3, KCNC4, KCND1, KCND2, KCND3, KCNE1, KCNF1, KCNG1, KCNG2, KCNG3, KCNH1, KCNH2, KCNH3, KCNH4, KCNH5, KCNH6, KCNH7, KCNH8, KCNIP1, KCNJ1, KCNJ10, KCNJ11, KCNJ12, KCNJ13, KCNJ14, KCNJ2, KCNJ3, KCNJ4, KCNJ5, KCNJ6, KCNJ8, KCNK10, KCNK13, KCNK18, KCNK2, KCNK3, KCNK4, KCNK9, KCNMA1, KCNMB1, KCNMB2, KCNMB3, KCNMB4, KCNN1, KCNN2, KCNN3, KCNN4, KCNQ1, KCNQ2, KCNQ3, KCNQ4, KCNQ5, KCNS1, KCNS2, KCNS3, KCNT1, KCNT2, KCNU1, KCNV1, KCNV2, KDM1A, KDM2A, KDM3A, KDM4C, KDM5A, KDM5B, KDM5C, KDM5D, KDM6B, KDM7A, KDR, KEAP1, KIF11, KIF1A, KIF2C, KIR2DL1, KIR2DL3, KISS1R, KIT, KLC1, KLC3, KLK1, KLK3, KLK4, KLK6, KLKB1, KMT2A, KMT2D, KNG1, KRAS, KRT12, KRT18, KRT19, KRT20, KRT7, KRT8, KRTAP5-3, KYAT1, KYAT3, KYNU, L3HYPDH, LALBA, LAMA1, LAMA2, LAMA3, LAMA4, LAMA5, LAMB1, LAMB2, LAMB3, LAMB4, LAMC2, LAMC3, LAMP1, LAP3, LARS1, LARS2, LAYN, LCAT, LCK, LCMT1, LCMT2, LCN2, LCN9, LCT, LCTL, LDHA, LDHAL6A, LDHAL6B, LDHB, LDHC, LDLR, LEP, LEPR, LGALS1, LGALS2, LGALS7, LGR4, LGR5, LGSN, LHCGR, LIAS, LIF, LIG1, LIMK1, LINGO1, LIPA, LIPC, LIPE, LIPF, LIPG, LIPT1, LMO2, LNPEP, LOXL2, LPA, LPAR1, LPAR2, LPAR3, LPAR4, LPAR5, LPL, LPO, LRAT, LRMDA, LRP1, LRP1B, LRP2, LRRK2, LSM6, LSS, LST1, LTA, LTA4H, LTB, LTB4R, LTB4R2, LTC4S, LUM, LVRN, LY96, LYN, LYZ, M6PR, MADCAM1, MADD, MAEA, MAG, MAGEA1, MAGEA3, MAN1B1, MAN2A1, MAOA, MAOB, MAP1A, MC1R, NDUFA7, NDUFB8, PIK3R2, PIK3R3, POLR1G, PPP3CA, PSMA2, UQCR11, VAMP2
